Paper: PMC5868763
Gene lists read by software from the paper's tables and supplementary files (Rummagene). Names were converted to human gene symbols, whatever the organism studied; row order is not kept.

Column: pone.0192806.s001.docx-0-Unnamed_0
Caption: (TiGER).[16] Utilization of the TiGER database restricted the genes of analysis to 47 (see **S1 Table**)  List of transporter genes in this study.(DOCX)  Click here for additional data file
Genes (28): SLC6A6 ABCC10 SLCO4A1 SLC7A5 ABCC1 SLC22A4 TAP1 SLC5A6 SLC67A1 SLC28A3 SLCO2B1 SLCO2A1 SLCO3A1 SLC29A1 SLC2A5 ABCC11 SLC27A1 ABCB8 SLC15A2 SLC16A1 SLCO5A1 ABCC2 TAP2 SLC22A5 SLC2A4 ABCC5 ABCB4 ABCB1
